Paper: PMC7112513
Gene lists read by software from the paper's tables and supplementary files (Rummagene). Names were converted to human gene symbols, whatever the organism studied; row order is not kept.

Column: main.nxml--Gene
Caption: sequences obtained from GenBank (http://www.genbank.nlm.nih.gov). The sequences of the primers employed are listed in **Table 1**  Sequences of forward (F) and reverse (R) primers used for real-time PCR quantification of mRNA expression in skin biopsies of immunized dogsGAPDHFRIL-12p40IFN-γTNF-αIL-4IL-13IL-10TGF-β1CCL2CCL4CCL5CCL21CXCL8
Genes (9): CCL2, CCL21, CCL4, CCL5, CXCL8, GAPDH, IL10, IL13, IL4
